Gene lists read by software from the paper's tables and supplementary files (Rummagene). Names were converted to human gene symbols, whatever the organism studied; row order is not kept.

Genes (8): CENPX DIO3 F3 F5 F7 F9 MAB21L3 SPARC
Column: pone.0197054.s001.xls-BALBc_BWt-Unnamed_14; pone.0197054.s001.xls-BALBc_H2O_FOOD-Unnamed_1; pone.0197054.s001.xls-BALBc_H2O_FOOD-Unnamed_12
Caption: Raw data used during analyses.(XLS)  Click here for additional data file

Genes (7): CENPX DIO3 F3 F5 F7 F9 MAB21L3
Column: pone.0197054.s001.xls-BALBc_Open_Field-Unnamed_1
Caption: Raw data used during analyses.(XLS)  Click here for additional data file

Paper: PMC5957419
